Source: Rummagene, which extracts columns of genes from supplementary tables. Genes are given as human symbols even where the study used another organism, and not in the table's order.

Genes (7): CCNA2, CDK4, CDK2, CCND1, CCNB1, CDK6, IL6
Column: 41598_2024_76243_MOESM2_ESM.docx-0-Gene_name

Paper: PMC11484692
